Paper: PMC4706689
Source: Rummagene, which extracts columns of genes from supplementary tables. Genes are given as human symbols even where the study used another organism, and not in the table's order.

Column: 12864_2015_2359_MOESM2_ESM.docx-0-Gene_Symbol
Genes (99): ABT1, ACTL8, ALB, AQP4, ARMC1, ASNSD1, ATP2A1, ATP2C1, BIRC2, BPHL, BTBD17, C15orf62, C1GALT1, CA5A, CCDC107, CEP126, CFAP300, CFAP97, CKLF, CLC, CMBL, COMMD10, COMMD2, CREB3, CXCL8, CYRIB, DYNLT5, EPHA8, EPS8L1, FASTKD3, FBXO4, FGA, FGB, FGG, FLOT1, FSIP1, FZD6, GALR2, GBA2, GC, GLO1, GRIK5, GYG1, HAX1, HIBADH, HMOX1, HRH4, HTR3C, KLHL38, KMT5B, KRT36, KRTAP19-1, LAMTOR1, LEP, LHX3, LRTOMT, LTAP1, MRS2, NEMP2, NIPSNAP2, NKPD1, NSMCE2, OLIG1, PAGE4, PAGE5, PEX2, PKD1L2, PLCXD1, PPIL1, PPP2R3C, PRDM16, PSG9, PSPH, PYGM, RPS18, SERHL2, SEZ6L, SLC26A3, SLC38A6, SMCO1, SMTNL1, SOX14, SPANXC, SPINK6, SPINK7, STAT4, STK17A, TESK1, TIPRL, TMEM14B, TMEM14C, TMEM88, TPCN2, TUBA4B, UGT2B11, VTN, WFDC12, ZFAND1, ZNF410
